Paper: PMC10590981 (part 2 of 4)
Source: Rummagene, which extracts columns of genes from supplementary tables. Genes are given as human symbols even where the study used another organism, and not in the table's order.

Column: mmc5.xlsx-C1_Deleted-4q22_1_1
Caption: Multimedia component 5
Genes (726): AADAT AASDH ABCE1 ABCG2 ABHD18 ABLIM2 ABRAXAS1 ACOX3 ACSL1 ADAD1 ADAM29 ADAMTS3 ADD1 ADGRA3 ADGRL3 ADH1A ADH1B ADH1C ADH4 ADH5 ADH6 ADH7 ADRA2C AFAP1 AFF1 AFG2A AFM AFP AGA AIMP1 ALB ALPK1 AMBN AMTN ANAPC10 ANAPC4 ANK2 ANKRD17 ANKRD37 ANKRD50 ANTXR2 ANXA10 ANXA3 ANXA5 AP1AR APBB2 APELA ARAP2 AREG ARFIP1 ARHGAP10 ARHGAP24 ARHGEF38 ARL9 ARLN ARSJ ART3 ASB5 ASIC5 ASPNAT ATOH1 ATP10D ATP5ME ATP8A1 BANK1 BBS12 BBS7 BDH2 BEND4 BLOC1S4 BLTP1 BMP2K BMP3 BMPR1B BOD1L1 BST1 BTC C1QTNF7 C4orf17 C4orf33 C4orf36 C4orf46 C4orf51 CABS1 CAMK2D CASP3 CASP6 CBR4 CC2D2A CCDC110 CCDC149 CCDC158 CCKAR CCNA2 CCNG2 CCNI CCSER1 CD38 CDKL2 CDKN2AIP CDS1 CENPC CENPE CENPU CEP135 CEP44 CFAP184 CFAP299 CFAP96 CFAP97 CFAP99 CFI CHIC2 CHRNA9 CISD2 CLCN3 CLDN22 CLDN24 CLGN CLNK CLOCK CLRN2 CNGA1 CNOT6L COL25A1 COMMD8 COPS4 COQ2 CORIN COX18 COX7B2 CPE CPEB2 CPLX1 CPZ CRACD CRMP1 CSN1S1 CSN2 CSN3 CTBP1 CTSO CWH43 CXCL1 CXCL10 CXCL11 CXCL13 CXCL2 CXCL3 CXCL5 CXCL6 CXCL8 CXCL9 CXXC4 CYP2U1 CYP4V2 CYTL1 DAPP1 DCAF16 DCAF4L1 DCHS2 DCK DCLK2 DCTD DCUN1D4 DDIT4L DDX60 DDX60L DEFB131A DGKQ DHX15 DKK2 DMP1 DNAJB14 DOK7 DRD5 DSPP DTHD1 DUX4 EDNRA EGF EIF4E ELF2 ELMOD2 ELOVL6 EMCN ENAM ENOPH1 ENPEP ENPP6 EPGN EPHA5 EREG ERVMER34-1 ETFDH ETNPPL EVC EVC2 EXOC1 EXOSC9 F11 FABP2 FAM114A1 FAM13A FAM149A FAM184B FAM193A FAM241A FAM47E FAM47E-STBD1 FAM53A FAT1 FAT4 FBXL5 FBXO8 FBXW7 FDCSP FGA FGB FGF2 FGF5 FGFBP1 FGFBP2 FGFR3 FGFRL1 FGG FHDC1 FHIP1A FIP1L1 FNIP2 FRAS1 FREM3 FRG1 FRG2 FRYL FSTL5 G3BP2 GAB1 GABRA2 GABRA4 GABRB1 GABRG1 GAK GALNT7 GALNTL6 GAR1 GASK1B GATB GBA3 GC GIMD1 GK2 GK3 GLRA3 GLRB GNPDA2 GNRHR GPAT3 GPM6A GPR78 GPRIN3 GRIA2 GRID2 GRK4 GRPEL1 GRSF1 GRXCR1 GSTCD GSX2 GUCY1A1 GUCY1B1 GUF1 GYPA GYPB GYPE H2AZ1 HADH HAND2 HAUS3 HELQ HELT HERC3 HERC5 HERC6 HGFAC HHIP HMGB2 HMX1 HNRNPD HNRNPDL HOPX HPF1 HPGD HPGDS HPSE HS3ST1 HSD17B11 HSD17B13 HSPA4L HTN1 HTN3 HTRA3 HTT IBSP IDUA IGFBP7 IL15 IL2 IL21 ING2 INPP4B INTS12 INTU IRF2 JADE1 JAKMIP1 JCHAIN KCNIP4 KCTD8 KDR KIAA0232 KIT KLB KLF3 KLHL2 KLHL5 KLHL8 KLKB1 LAMTOR3 LAP3 LARP1B LARP7 LCORL LDB2 LEF1 LETM1 LGI2 LIAS LIMCH1 LIN54 LNX1 LRAT LRBA LRIT3 LRP2BP LRPAP1 LRRC66 LSM6 LYAR MAB21L2 MAD2L1 MAEA MAML3 MAN2B2 MANBA MAP9 MAPK10 MCUB MED28 MEPE METAP1 METTL14 MFAP3L MFSD8 MGARP MGAT4D MGST2 MMAA MMRN1 MND1 MOB1B MRFAP1 MRFAP1L1 MRPL1 MRPS18C MSANTD1 MSMO1 MSX1 MTHFD2L MTNR1A MTTP MUC7 MXD4 MYL5 MYOZ2 N4BP2 NAA11 NAA15 NAAA NAF1 NAP1L5 NCAPG NDNF NDST3 NDST4 NDUFC1 NEIL3 NEK1 NELFA NEUROG2 NFKB1 NFXL1 NICOL1 NIPAL1 NKX1-1 NKX3-2 NKX6-1 NMU NOA1 NOAZFP NOCT NOP14 NPFFR2 NPNT NPY1R NPY2R NPY5R NR3C2 NSD2 NSG1 NSUN7 NUDT6 NUDT9 NUP54 NWD2 OCIAD1 OCIAD2 ODAM ODAPH OPRPN OSTC OTOP1 OTUD4 PABPC4L PACRGL PAICS PALLD PAPSS1 PAQR3 PARM1 PCDH10 PCDH18 PCDH7 PCGF3 PDCL2 PDE5A PDE6B PDGFC PDGFRA PDHA2 PDLIM3 PDLIM5 PDS5A PF4 PF4V1 PGCKA1 PGM2 PGRMC2 PHOX2B PI4K2B PIGG PIGY PITX2 PKD2 PLA2G12A PLAC8 PLK4 PLRG1 POLN POLR2B POU4F2 PPA2 PPARGC1A PPAT PPBP PPEF2 PPID PPM1K PPP2R2C PPP3CA PRDM5 PRDM8 PRIMPOL PRKG2 PRMT9 PROM1 PRR27 PRSS12 PRSS48 PSAPL1 PTPN13 PTTG2 QDPR QRFPR RAB28 RAB33B RAP1GDS1 RAPGEF2 RASGEF1B RASL11B RASSF6 RBM46 RBM47 RBPJ RCHY1 RELL1 REST RFC1 RGS12 RHOH RNF150 RNF175 RNF212 RNF4 RPL34 RPL9 RPS3A RRH RUFY3 RWDD4 RXFP1 S100P SAP30 SCARB2 SCD5 SCFD2 SCLT1 SCOC SCRG1 SDAD1 SEC24B SEC24D SEC31A SEL1L3 SEPSECS SETD7 SFRP2 SGCB SGMS2 SH3BP2 SH3D19 SH3RF1 SH3TC1 SHISA3 SHROOM3 SLAIN2 SLBP SLC10A4 SLC10A6 SLC10A7 SLC25A31 SLC25A4 SLC26A1 SLC2A9 SLC30A9 SLC34A2 SLC39A8 SLC49A3 SLC4A4 SLC75A1 SLC7A11 SLC9B1 SLC9B2 SLIT2 SMAD1 SMARCA5 SMARCAD1 SMIM14 SMIM20 SMIM31 SMIM43 SMR3A SMR3B SNCA SNX25 SOD3 SORBS2 SORCS2 SOWAHB SPARCL1 SPATA18 SPATA4 SPCS3 SPINK2 SPMAP2L SPMIP2 SPOCK3 SPON2 SPP1 SPRY1 SRD5A3 SRP72 STAP1 STATH STBD1 STIM2 STK32B STOX2 STPG2 STX18 SULT1B1 SULT1E1 SYNPO2 TACC3 TACR3 TADA2B TAPT1 TBC1D1 TBC1D14 TBC1D19 TBC1D9 TBCK TDO2 TEC TECRL TENM3 TET2 THAP6 THAP9 TIFA TIGD2 TIGD4 TKTL2 TLL1 TLR1 TLR10 TLR2 TLR3 TLR6 TMA16 TMEM128 TMEM129 TMEM131L TMEM144 TMEM150C TMEM154 TMEM156 TMEM165 TMEM175 TMEM184C TMEM192 TMEM33 TMPRSS11A TMPRSS11B TMPRSS11D TMPRSS11E TMPRSS11F TNIP2 TNIP3 TRAM1L1 TRAPPC11 TRIM2 TRIM60 TRIM61 TRIML1 TRIML2 TRMT10A TRMT44 TRPC3 TSPAN5 TTC29 TXK UBA6 UBE2D3 UBE2K UCHL1 UCP1 UFSP2 UGDH UGT2A1 UGT2A2 UGT2A3 UGT2B10 UGT2B11 UGT2B15 UGT2B17 UGT2B28 UGT2B4 UGT2B7 UGT8 UNC5C USO1 USP17L10 USP17L11 USP17L12 USP17L13 USP17L15 USP17L17 USP17L18 USP17L19 USP17L20 USP17L24 USP17L25 USP17L26 USP17L27 USP17L28 USP17L29 USP17L30 USP38 USP46 USP53 UTP3 UVSSA VEGFC WDFY3 WDR1 WDR17 WDR19 WFS1 WWC2 YIPF7 YTHDC1 ZAR1 ZBED11 ZBTB49 ZCCHC4 ZFP42 ZFYVE28 ZGRF1 ZNF141 ZNF518B ZNF595 ZNF718 ZNF721 ZNF732 ZNF827

Column: mmc5.xlsx-C1_Deleted-11p11_2
Caption: Multimedia component 5
Genes (1247): AAMDC AASDHPPT ABCC8 ABCG4 ABTB2 ACAD8 ACAT1 ACCS ACCSL ACER3 ACP2 ACRV1 ACTN3 ACY3 ADAMTS15 ADAMTS8 ADM AGBL2 AHNAK AIP AKIP1 ALDH3B1 ALDH3B2 ALG8 ALG9 ALKBH3 ALKBH8 ALX4 AMBRA1 AMOTL1 AMPD3 ANAPC15 ANGPTL5 ANKK1 ANKRD13D ANKRD42 ANKRD49 ANO1 ANO3 ANO5 ANO9 AP2A2 AP5B1 APBB1 API5 APIP APLNR APLP2 APOA1 APOA4 APOA5 APOC3 AQP11 ARAP1 ARCN1 ARFGAP2 ARFIP2 ARHGAP1 ARHGAP20 ARHGAP32 ARHGAP42 ARHGEF12 ARHGEF17 ARL14EP ARL2 ARRB1 ART1 ART5 ASCL2 ASCL3 ASRGL1 ATG13 ATG16L2 ATG2A ATL3 ATM ATP5MG B3GAT1 B3GAT3 B3GNT6 B4GALNT4 B4GAT1 BACE1 BAD BANF1 BARX2 BATF2 BBOX1 BBS1 BCL9L BCO2 BDNF BEST1 BET1L BIRC2 BIRC3 BKGD BLID BMAL1 BRMS1 BRSK2 BSCL2 BSX BTBD10 BTBD18 BTG4 BUD13 C11orf16 C11orf21 C11orf24 C11orf42 C11orf52 C11orf58 C11orf65 C11orf68 C11orf71 C11orf86 C11orf87 C11orf91 C11orf96 C11orf97 C11orf98 C1QTNF4 C1QTNF5 C2CD2L C2CD3 CABP2 CABP4 CADM1 CALCA CALCB CAPN1 CAPN5 CAPRIN1 CARD16 CARD18 CARNS1 CARS1 CASP1 CASP12 CASP4 CASP5 CAT CATSPER1 CATSPERH CATSPERZ CAVIN3 CBL CCDC15 CCDC179 CCDC34 CCDC73 CCDC81 CCDC82 CCDC83 CCDC85B CCDC86 CCDC87 CCDC88B CCDC89 CCDC90B CCKBR CCND1 CCS CD151 CD248 CD3D CD3E CD3G CD44 CD5 CD59 CD6 CD81 CD82 CDC42BPG CDC42EP2 CDCA5 CDHR5 CDK2AP2 CDKN1C CDON CELF1 CENATAC CEND1 CEP126 CEP164 CEP295 CEP57 CFAP300 CFAP68 CFL1 CHEK1 CHID1 CHKA CHORDC1 CHRDL2 CHRM1 CHRM4 CHRNA10 CHST1 CIMAP1A CKAP5 CLCF1 CLDN25 CLMP CLNS1A CLP1 CLPB CNGA4 CNIH2 CNOT12 CNTF CNTN5 COA4 COMMD9 COPB1 CORO1B COX8A CPSF7 CPT1A CRACR2B CREB3L1 CREBZF CRTAM CRY2 CRYAB CSKMT CSNK2A3 CSRP3 CST6 CSTF3 CSTPP1 CTNND1 CTR9 CTSC CTSD CTSF CTSW CTTN CUL5 CWC15 CWF19L2 CXCR5 CYB561A3 CYB5R2 CYP2R1 DAGLA DBX1 DCDC1 DCHS1 DCPS DCUN1D5 DDB1 DDB2 DDI1 DDIAS DDX10 DDX25 DDX6 DEAF1 DEFB108B DENND2B DENND5A DEPDC7 DEUP1 DGAT2 DGKZ DHCR7 DIXDC1 DKK3 DLAT DLG2 DNAJB13 DNAJC24 DNAJC4 DNHD1 DPAGT1 DPF2 DPP3 DRAP1 DRC12 DRD2 DRD4 DSCAML1 DTX4 DUSP8 DYNC2H1 E2F8 EED EEF1G EFEMP2 EHBP1L1 EHD1 EHF EI24 EIF1AD EIF3F EIF3M EIF4G2 ELF5 ELMOD1 ELP4 EML3 EMSY ENDOD1 EPS8L2 ESAM ESRRA ETS1 EXPH5 EXT2 F2 FADD FADS1 FADS2 FADS3 FAM111A FAM111B FAM168A FAM180B FAM181B FAM76B FAM89B FANCF FAR1 FAT3 FAU FBXO3 FCHSD2 FDX1 FDXACB1 FEN1 FERMT3 FEZ1 FGF19 FGF3 FGF4 FHIP1B FIBIN FIBP FJX1 FKBP2 FLI1 FLRT1 FNBP4 FOLH1 FOLR1 FOLR2 FOLR3 FOSL1 FOXR1 FOXRED1 FREY1 FRMD8 FSHB FTH1 FUT4 FXYD2 FXYD6 FXYD6-FXYD2 FYRD1 FZD4 GAB2 GAL GAL3ST3 GALNT18 GANAB GAS2 GATD1 GDPD4 GDPD5 GLB1L2 GLB1L3 GLYAT GLYATL1 GLYATL2 GNG3 GPHA2 GPR137 GPR152 GPR83 GRAMD1B GRIA4 GRIK4 GRK2 GRM5 GSTP1 GTF2H1 GUCY1A2 H2AX HARBI1 HBB HBD HBE1 HBG1 HBG2 HEPACAM HEPHL1 HEPN1 HIKESHI HINFP HIPK3 HMBS HNRNPUL2 HOATZ HPS5 HPX HRAS HSD17B12 HSPA8 HSPB2 HTATIP2 HTR3A HTR3B HYLS1 HYOU1 IFITM1 IFITM10 IFITM2 IFITM3 IFITM5 IFT46 IFTAP IGF2 IGHMBP2 IGSF22 IGSF9B IL10RA IL18 IL18BP ILK IMMP1L INCENP INPPL1 INS INS-IGF2 INSC INTS4 INTS5 IPO7 IRAG1 IRF7 IZUMO1R JAM3 JAML JHY JRKL KAT5 KBTBD3 KBTBD4 KCNA4 KCNC1 KCNE3 KCNJ1 KCNJ11 KCNJ5 KCNK4 KCNK7 KCNQ1 KCTD14 KCTD21 KDM2A KDM4D KDM4E KIAA1549L KIF18A KIRREL3 KLC2 KLHL35 KMT2A KMT5B KRTAP5-1 KRTAP5-10 KRTAP5-11 KRTAP5-2 KRTAP5-3 KRTAP5-4 KRTAP5-5 KRTAP5-6 KRTAP5-7 KRTAP5-8 KRTAP5-9 LAMTOR1 LARGE2 LAYN LBHD1 LDHA LDHAL6A LDHC LDLRAD3 LGALS12 LGR4 LIN7C LIPT2 LMNTD2 LMO1 LMO2 LPXN LRFN4 LRP4 LRP5 LRRC10B LRRC32 LRRC4C LRRC55 LRRC56 LRRN4CL LRTOMT LSP1 LTBP3 LTO1 LUZP2 LYVE1 MACROD1 MADD MAJIN MAML2 MAP3K11 MAP4K2 MAP6 MAPK8IP1 MARK2 MCAM MDK ME3 MED17 MED19 MEN1 METTL15 MICAL2 MISFA MMP1 MMP10 MMP12 MMP13 MMP20 MMP26 MMP27 MMP3 MMP7 MMP8 MOB2 MOGAT2 MPEG1 MPPED2 MPZL2 MPZL3 MRE11 MRGPRD MRGPRE MRGPRF MRGPRG MRGPRX1 MRGPRX2 MRGPRX3 MRGPRX4 MRPL11 MRPL16 MRPL17 MRPL21 MRPL23 MRPL48 MRPL49 MS4A1 MS4A10 MS4A12 MS4A13 MS4A14 MS4A15 MS4A18 MS4A2 MS4A3 MS4A4A MS4A5 MS4A6A MS4A6E MS4A7 MS4A8 MSANTD2 MSANTD4 MTA2 MTCH2 MTMR2 MTNR1B MUC15 MUC2 MUC5AC MUC5B MUC6 MUS81 MYBPC3 MYEOV MYO7A MYOD1 MYRF NAA40 NAALAD2 NAALADL1 NADSYN1 NAP1L4 NARS2 NAT10 NAV2 NCAM1 NCAPD3 NCR3LG1 NDUFC2 NDUFC2-KCTD14 NDUFS3 NDUFS8 NDUFV1 NECTIN1 NELL1 NEU3 NFRKB NHERF4 NKAPD1 NLRP10 NLRP14 NLRP6 NLRX1 NNMT NOX4 NPAS4 NPAT NR1H3 NRGN NRIP3 NRXN2 NTM NUCB2 NUDT22 NUDT8 NUMA1 NUP160 NUP98 NXF1 NXPE1 NXPE2 NXPE4 OAF OLFML1 OMP OOSP1 OOSP2 OPCML OR10A2 OR10A3 OR10A4 OR10A5 OR10A6 OR10AG1 OR10G4 OR10G7 OR10G8 OR10G9 OR10Q1 OR10S1 OR10V1 OR10W1 OR1S1 OR1S2 OR2AG1 OR2AG2 OR2AT4 OR2D2 OR2D3 OR4A15 OR4A16 OR4A47 OR4A5 OR4B1 OR4C11 OR4C12 OR4C13 OR4C15 OR4C16 OR4C3 OR4C45 OR4C46 OR4C6 OR4D10 OR4D11 OR4D5 OR4D6 OR4D9 OR4P4 OR4S1 OR4S2 OR4X1 OR4X2 OR51A2 OR51A4 OR51A7 OR51B2 OR51B4 OR51B5 OR51B6 OR51D1 OR51E1 OR51E2 OR51F1 OR51F2 OR51G1 OR51G2 OR51I1 OR51I2 OR51L1 OR51M1 OR51Q1 OR51S1 OR51T1 OR51V1 OR52A1 OR52A5 OR52B2 OR52B4 OR52B6 OR52D1 OR52E2 OR52E4 OR52E6 OR52E8 OR52H1 OR52I1 OR52I2 OR52J3 OR52K1 OR52K2 OR52L1 OR52M1 OR52N1 OR52N2 OR52N4 OR52N5 OR52R1 OR52W1 OR56A1 OR56A3 OR56A4 OR56A5 OR56B1 OR56B4 OR5A1 OR5A2 OR5AK2 OR5AN1 OR5AP2 OR5AR1 OR5AS1 OR5B12 OR5B17 OR5B2 OR5B21 OR5B3 OR5D13 OR5D14 OR5D16 OR5D18 OR5F1 OR5I1 OR5J2 OR5L1 OR5L2 OR5M1 OR5M10 OR5M11 OR5M3 OR5M8 OR5M9 OR5P2 OR5P3 OR5T1 OR5T2 OR5T3 OR5W2 OR6A2 OR6M1 OR6Q1 OR6T1 OR6X1 OR8A1 OR8B12 OR8B2 OR8B3 OR8B4 OR8B8 OR8D1 OR8D2 OR8D4 OR8G1 OR8G5 OR8H1 OR8H2 OR8H3 OR8I2 OR8J1 OR8J3 OR8K1 OR8K3 OR8K5 OR8U1 OR8U3 OR8U8 OR9G1 OR9G4 OR9I1 OR9Q1 OR9Q2 OSBP OSBPL5 OTOG OTUB1 OVCH2 OVOL1 P2RX3 P2RY2 P2RY6 P4HA3 PAAF1 PACS1 PACSIN3 PAFAH1B2 PAK1 PAMR1 PANO1 PANX1 PANX3 PARVA PATE1 PATE2 PATE3 PATE4 PATL1 PAX6 PC PCF11 PCNX3 PCSK7 PDE2A PDE3B PDGFD PDHX PELI3 PEX16 PGA3 PGA4 PGA5 PGAP2 PGGHG PGM2L1 PGR PHF21A PHLDA2 PHLDB1 PHOX2A PHRF1 PICALM PIDD1 PIH1D2 PIK3C2A PITPNM1 PIWIL4 PKNOX2 PKP3 PLAAT2 PLAAT3 PLAAT4 PLAAT5 PLCB3 PLEKHA7 PLEKHB1 PLET1 PNPLA2 POGLUT3 POLA2 POLD3 POLD4 POLR2G POLR2L POU2AF1 POU2AF2 POU2AF3 POU2F3 PPFIA1 PPFIBP2 PPME1 PPP1CA PPP1R14B PPP2R1B PPP2R5B PPP6R3 PRCP PRDM10 PRDM11 PRDX5 PRG2 PRG3 PRMT3 PRPF19 PRR5L PRRG4 PRSS23 PSMA1 PSMC3 PSMD13 PTDSS2 PTGDR2 PTH PTPMT1 PTPN5 PTPRCAP PTPRJ PTS PUS3 PYGM QSER1 RAB1B RAB30 RAB38 RAB39A RAB3IL1 RAB6A RAD9A RAG1 RAG2 RAPSN RASGRP2 RASSF10 RASSF7 RBM14 RBM14-RBM4 RBM4 RBM4B RBM7 RBMXL2 RCE1 RCN1 RCOR2 RDX RELA RELT REXO2 RHOD RHOG RIC3 RIC8A RIN1 RNASEH2C RNF121 RNF141 RNF169 RNF214 RNF26 RNH1 ROBO3 ROBO4 ROM1 RPL27A RPLP2 RPS13 RPS25 RPS3 RPS6KA4 RPS6KB2 RPUSD4 RRAS2 RRM1 RRP8 RSF1 RTN3 RTN4RL2 SAA1 SAA2 SAA2-SAA4 SAA4 SAAL1 SAC3D1 SART1 SAXO4 SBF2 SC5D SCGB1A1 SCGB1C1 SCGB1D1 SCGB1D2 SCGB1D4 SCGB2A1 SCGB2A2 SCN2B SCN3B SCN4B SCT SCUBE2 SCYL1 SDHAF2 SDHD SELENOH SERGEF SERPING1 SERPINH1 SESN3 SF1 SF3B2 SHANK2 SIAE SIDT2 SIGIRR SIK2 SIK3 SIPA1 SIRAL1 SIRT3 SLC15A3 SLC17A6 SLC1A2 SLC22A10 SLC22A11 SLC22A12 SLC22A24 SLC22A25 SLC22A6 SLC22A8 SLC22A9 SLC25A22 SLC25A45 SLC29A2 SLC35C1 SLC35F2 SLC36A4 SLC37A2 SLC37A4 SLC39A13 SLC3A2 SLC43A1 SLC43A3 SLC5A12 SLC67A1 SLC6A5 SLCO2B1 SLN SMCO4 SMIM35 SMPD1 SMTNL1 SNX15 SNX19 SNX32 SORL1 SOX6 SPA17 SPATA19 SPCS2 SPDYC SPI1 SPINDOC SPON1 SPTBN2 SPTY2D1 SRPRA SRSF8 SSH3 SSRP1 ST14 ST3GAL4 STARD10 STIM1 STIP1 STK33 STT3A STX3 STX5 SVIP SWAP70 SYT12 SYT13 SYT7 SYT8 SYT9 SYTL2 SYVN1 TAF10 TAF1D TAF6L TAGLN TALDO1 TBC1D10C TBCEL TBX10 TCIRG1 TCN1 TCP11L1 TEAD1 TECTA TENM4 TESMIN TEX12 TH THAP12 THRSP THY1 THYN1 TIGD3 TIMM10 TIMM10B TIMM8B TIRAP TKFC TLCD5 TM7SF2 TMEM109 TMEM123 TMEM126A TMEM126B TMEM132A TMEM134 TMEM135 TMEM138 TMEM151A TMEM179B TMEM216 TMEM218 TMEM223 TMEM225 TMEM25 TMEM258 TMEM41B TMEM45B TMEM80 TMEM86A TMEM9B TMPRSS13 TMPRSS4 TMPRSS5 TMX2 TNNI2 TNNT3 TOLLIP TOP6BL TP53AIP1 TP53I11 TPBGL TPCN2 TPH1 TPP1 TRAF6 TRAPPC4 TREH TRIM21 TRIM22 TRIM29 TRIM3 TRIM34 TRIM44 TRIM48 TRIM49 TRIM49B TRIM49C TRIM49D1 TRIM49D2 TRIM5 TRIM51 TRIM6 TRIM6-TRIM34 TRIM64 TRIM64B TRIM64C TRIM66 TRIM68 TRIM77 TRMT112 TRPC6 TRPM5 TRPT1 TSG101 TSGA10IP TSKU TSPAN18 TSPAN32 TSPAN4 TSSC4 TTC12 TTC17 TTC36 TTC9C TUB TUT1 TYR UBASH3B UBE2L6 UBE4A UBQLN3 UBQLNL UBTFL1 UBXN1 UCP2 UCP3 UEVLD UNC93B1 UPK2 UQCC3 USH1C USP2 USP28 USP35 USP47 UVRAG VEGFB VPS11 VPS26B VPS37C VPS51 VSIG2 VSTM5 VWA5A VWCE WDR74 WEE1 WNT11 WT1 XRRA1 YAP1 YIF1A YPEL4 ZBED5 ZBTB16 ZBTB3 ZBTB44 ZC3H12C ZDHHC13 ZDHHC24 ZDHHC5 ZFP91 ZFPL1 ZFTA ZNF143 ZNF195 ZNF202 ZNF214 ZNF215 ZNF408 ZNHIT2 ZNRD2 ZP1 ZPR1 ZW10

Column: mmc5.xlsx-C1_amplified-11q13_3
Caption: Multimedia component 5
Genes (9): ANO1 CCND1 CTTN FADD FGF19 FGF3 FGF4 LTO1 PPFIA1

Column: mmc5.xlsx-C1_amplified-1q23_3
Caption: Multimedia component 5
Genes (21): ADAMTS4 APOA2 ARHGAP30 B4GALT3 DEDD F11R FCER1G ITLN2 KLHDC9 NDUFS2 NECTIN4 NIT1 NR1I3 PCP4L1 PFDN2 PPOX TOMM40L TSTD1 UFC1 USF1 USP21

Column: mmc5.xlsx-C1_amplified-1q21_3; mmc5.xlsx-C2_amplified-1q21_3
Caption: Multimedia component 5
Genes (8): ADAMTSL4 ARNT CTSK CTSS ENSA GOLPH3L HORMAD1 MCL1

Column: mmc5.xlsx-C1_amplified-11q22_2
Caption: Multimedia component 5
Genes (10): BIRC2 BIRC3 MMP1 MMP10 MMP20 MMP27 MMP3 MMP7 MMP8 TMEM123

Column: mmc5.xlsx-C1_amplified-16p13_2
Caption: Multimedia component 5
Genes (7): ABAT CARHSP1 HAPSTR1 METTL22 PMM2 TMEM186 USP7

Column: mmc5.xlsx-C1_amplified-19q13_2
Caption: Multimedia component 5
Genes (39): ACP7 ACTN4 CAPN12 CCER2 ECH1 EIF3K FBXO17 FBXO27 GGN GMFG HNRNPL IFNL1 IFNL2 IFNL3 IFNL4 LGALS4 LGALS7 LGALS7B LRFN1 MAP4K1 MED29 MRPS12 NCCRP1 NFKBIB PAF1 PAK4 PLEKHG2 RASGRP4 RINL RPS16 RYR1 SAMD4B SARS2 SIRT2 SPRED3 SUPT5H SYCN TSLIG3C ZFP36

Column: mmc5.xlsx-C1_amplified-1p34_2
Caption: Multimedia component 5
Genes (50): AKIRIN1 BMP8A BMP8B CAP1 CCDC30 CITED4 CLDN19 COL9A2 CTPS1 EDN2 EXO5 FOXJ3 FOXO6 GJA9 GUCA2A GUCA2B HEYL HIVEP3 HPCAL4 KCNQ4 MACF1 MFSD2A MYCBP MYCL NDUFS5 NFYC NT5C1A OXCT2 P3H1 PABPC4 PPCS PPIE PPIH PPT1 RHBDL2 RIMKLA RIMS3 RLF RRAGC SCMH1 SLFNL1 SMAP2 TMCO2 TRIT1 YBX1 ZFP69 ZFP69B ZMPSTE24 ZMYND12 ZNF684

Column: mmc5.xlsx-C1_amplified-11p13
Caption: Multimedia component 5
Genes (13): ABTB2 APIP C11orf91 CAPRIN1 CAT CD59 EHF ELF5 FBXO3 KIAA1549L LMO2 NAT10 PDHX

Column: mmc5.xlsx-C1_amplified-5p15_33
Caption: Multimedia component 5
Genes (24): AHRR BRD9 CCDC127 CEP72 CLPTM1L EXOC3 IRX4 LPCAT1 LRRC14B MRPL36 NDUFS6 NKD2 PDCD6 PLEKHG4B SDHA SLC12A7 SLC6A18 SLC6A19 SLC6A3 SLC9A3 TERT TPPP TRIP13 ZDHHC11

Column: mmc5.xlsx-C1_amplified-3q26_32
Caption: Multimedia component 5
Genes (188): ABCC5 ABCF3 ACAP2 ACTL6A ACTRT3 ADIPOQ AHSG ALG3 AP2M1 APOD ARL14 ATP11B ATP13A3 ATP13A4 ATP13A5 B3GALNT1 B3GNT5 BCHE BCL6 BDH1 C3orf70 CAMK2N2 CCDC39 CCDC50 CEP19 CHRD CLCN2 CLDN1 CLDN11 CLDN16 CPN2 CRYGS DCUN1D1 DGKG DLG1 DNAJB11 DNAJC19 DRC9 DVL3 DYNLT2B ECE2 ECT2 EHHADH EIF2B5 EIF4A2 EIF4G1 EIF5A2 EPHB3 ETV5 FAM131A FAM43A FBXO45 FETUB FGF12 FNDC3B FXR1 FYTTD1 GHSR GMNC GNB4 GOLIM4 GP5 GPR160 HES1 HRG HTR3C HTR3D HTR3E IFT80 IGF2BP2 IL1RAP KCNMB2 KCNMB3 KLHL24 KLHL6 KNG1 KPNA4 LAMP3 LIPH LMLN LPP LRCH3 LRRC15 LRRC31 LRRC34 LRRIQ4 LSG1 MAGEF1 MAP3K13 MAP6D1 MASP1 MB21D2 MCCC1 MCF2L2 MECOM MELTF MFN1 MRPL47 MUC20 MUC4 MYNN NAALADL2 NCBP2 NCBP2AS2 NCEH1 NDUFB5 NLGN1 NMD3 NRROS OPA1 OSTN OTOL1 P3H2 PAK2 PARL PCYT1A PDCD10 PEX5L PHC3 PIGX PIGZ PIK3CA PLAAT1 PLD1 POLR2H PPM1L PPP1R2 PRKCI PSMD2 PYDC2 RFC4 RNF168 RPL22L1 RPL35A RPL39L RTP1 RTP2 RTP4 RUBCN SAMD7 SEC62 SENP2 SENP5 SERPINI1 SERPINI2 SI SKIL SLC2A2 SLC51A SLC7A14 SLITRK3 SMC4 SMCO1 SOX2 SPATA16 SPTSSB SST ST6GAL1 TBCCD1 TBL1XR1 TFRC THPO TM4SF19 TMEM207 TMEM212 TMEM41A TMEM44 TNFSF10 TNIK TNK2 TP63 TPRG1 TRA2B TRIM59 TTC14 UBXN7 USP13 UTS2B VPS8 VWA5B2 WDR49 WDR53 XXYLT1 YEATS2 ZBBX ZDHHC19 ZMAT3 ZNF639

Column: mmc5.xlsx-C1_amplified-19q13_43
Caption: Multimedia component 5
Genes (87): AURKC BRSK1 CCDC106 COX6B2 DNAAF3 DUXA EPN1 FIZ1 GALP GARIN5B HSPBP1 IL11 ISOC2 KMT5C NAT14 NLRP11 NLRP13 NLRP4 NLRP5 NLRP8 NLRP9 PEG3 PPP1R12C PPP6R1 PTPRH RFPL4A RFPL4AL1 RPL28 SBK2 SBK3 SHISA7 SMIM17 SSC5D SYT5 TMEM150B TMEM190 TMEM238 TMEM86B TNNI3 TNNT1 TRAPPC2B U2AF2 UBE2S USP29 VN1R1 ZFP28 ZIK1 ZIM2 ZIM3 ZNF134 ZNF17 ZNF211 ZNF264 ZNF304 ZNF416 ZNF419 ZNF444 ZNF460 ZNF470 ZNF471 ZNF524 ZNF530 ZNF543 ZNF547 ZNF548 ZNF549 ZNF550 ZNF551 ZNF579 ZNF580 ZNF581 ZNF582 ZNF583 ZNF628 ZNF667 ZNF71 ZNF749 ZNF772 ZNF773 ZNF784 ZNF787 ZNF805 ZNF835 ZNF865 ZSCAN4 ZSCAN5A ZSCAN5B

Column: mmc5.xlsx-C1_amplified-9p24_1
Caption: Multimedia component 5
Genes (19): BRD10 CD274 DMAC1 ERMP1 GLDC IL33 INSL4 INSL6 JAK2 KDM4C MLANA PDCD1LG2 PLGRKT RANBP6 RIC1 RLN1 RLN2 TPD52L3 UHRF2

Column: mmc5.xlsx-C1_amplified-6p21_1
Caption: Multimedia component 5
Genes (59): AARS2 ABCC10 BICRAL BYSL C6orf132 CAPN11 CCND3 CNPY3 CNPY3-GNMT CRIP3 CUL7 CUL9 DLK2 DNPH1 DRC5 GNMT GTPBP2 GUCA1A GUCA1B HSP90AB1 KLC4 KLHDC3 LRRC73 MAD2L1BP MEA1 MED20 MRPL14 MRPL2 MRPS10 MRPS18A NFKBIE PEX39 PEX6 POLH POLR1C PPP2R5D PRPH2 PTCRA PTK7 RPL7L1 RRP36 RSPH9 SLC22A7 SLC29A1 SLC35B2 SRF TAF8 TBCC TJAP1 TMEM151B TMEM63B TRERF1 TTBK1 UBR2 USP49 VEGFA XPO5 YIPF3 ZNF318

Column: mmc5.xlsx-C1_amplified-13q13_1
Caption: Multimedia component 5
Genes (79): ALOX5AP AMER2 ATP12A ATP8A2 B3GLCT BRCA2 C1QTNF9 C1QTNF9B CDK8 CDX2 CPAP CRYL1 EEF1AKMT1 FGF9 FLT1 FLT3 FRY GJA3 GJB2 GJB6 GPR12 GSX1 GTF3A HMGB1 HSPH1 IFT88 IL17D KATNAL1 KL LATS2 LNX2 MEDAG MICU2 MIPEP MPHOSPH8 MRPL57 MTIF3 MTMR6 MTUS2 N4BP2L1 N4BP2L2 NUP58 PABPC3 PAN3 PARP4 PDS5B PDX1 POLR1D POMP PSPC1 RASL11A RFC3 RNF17 RNF6 RPL21 RXFP2 SACS SAP18 SGCG SHISA2 SKA3 SLC46A3 SLC7A1 SPATA13 STARD13 TEX26 TNFRSF19 TPTE2 TUBA3C UBL3 URAD USP12 USPL1 WASF3 XPO4 ZAR1L ZDHHC20 ZMYM2 ZMYM5

Column: mmc5.xlsx-C1_amplified-12p12_1
Caption: Multimedia component 5
Genes (6): BCAT1 DNAI7 ETFRF1 IRAG2 KRAS LMNTD1

Column: mmc5.xlsx-C2_deleted-6p25_3
Caption: Multimedia component 5
Genes (8): DUSP22 EXOC2 FOXC1 FOXF2 FOXQ1 GMDS HUS1B IRF4

Column: mmc5.xlsx-C2_deleted-2q37_1
Caption: Multimedia component 5
Genes (21): ALPG ALPI ALPP ATG16L1 CHRND CHRNG DGKD DIS3L2 ECEL1 EFHD1 EIF4E2 GIGYF2 INPP5D KCNJ13 NEU2 NGEF PRSS56 SAG SNORC TIGD1 USP40

Column: mmc5.xlsx-C2_deleted-4q34_1
Caption: Multimedia component 5
Genes (13): ADAM29 AGA ASB5 CEP44 FBXO8 GLRA3 GPM6A HPGD NEIL3 SPATA4 SPCS3 VEGFC WDR17

Column: mmc5.xlsx-C2_deleted-2q37_3
Caption: Multimedia component 5
Genes (34): AGXT ANKMY1 ANO7 AQP12A AQP12B ATG4B BOK CAPN10 COPS9 D2HGDH DTYMK DUSP28 FARP2 GAL3ST2 GPC1 GPR35 HDLBP ING5 KIF1A MAB21L4 MTERF4 NDUFA10 NEU4 OR6B2 OR6B3 OTOS PASK PDCD1 PPP1R7 PRR21 RNPEPL1 SNED1 STK25 THAP4

Column: mmc5.xlsx-C2_deleted-8p23_3
Caption: Multimedia component 5
Genes (53): AGPAT5 ANGPT2 ARHGEF10 CLDN23 CLN8 CSMD1 DEFA1 DEFA1B DEFA3 DEFA4 DEFA5 DEFA6 DEFB1 DEFB103A DEFB103B DEFB104A DEFB104B DEFB105A DEFB105B DEFB106A DEFB106B DEFB107A DEFB107B DEFB109B DEFB4A DEFB4B DLGAP2 ERI1 ERICH1 FAM90A10 FAM90A13 FAM90A14 FAM90A18 FAM90A19 FAM90A20 FAM90A5 FAM90A7 FAM90A8 FAM90A9 FBXO25 KBTBD11 MCPH1 MFHAS1 MYOM2 OR4F21 PPP1R3B PRAG1 SPAG11A SPAG11B TDRP XKR5 ZNF596 ZNF705G

Column: mmc5.xlsx-C2_deleted-5q35_3
Caption: Multimedia component 5
Genes (151): ADAMTS2 ADRA1B ARL10 ATP10B ATP6V0E1 B4GALT7 BNIP1 BOD1 BTNL3 BTNL8 BTNL9 C1QTNF2 C5orf47 C5orf58 CANX CBY3 CCNG1 CCNJL CDHR2 CLINT1 CLK4 CLTB CNOT6 COL23A1 CPEB4 CPLX2 CREBRF DBN1 DDX41 DOCK2 DOK3 DRD1 DUSP1 EBF1 EFCAB9 EIF4E1B ERGIC1 F12 FABP6 FAF2 FAM153A FAM193B FBLL1 FBXW11 FGF18 FGFR4 FLT4 FOXI1 GABRA1 GABRA6 GABRB2 GABRG2 GABRP GFPT2 GMCL2 GPRIN1 GRK6 GRM6 HIGD2A HK3 HMMR HNRNPAB HNRNPH1 HRH2 IL12B INSYN2B KCNIP1 KCNMB1 KIAA1191 LCP2 LMAN2 LTC4S MAML1 MAPK9 MAT2B MGAT1 MGAT4B MRNIP MSX2 MXD3 N4BP3 NEURL1B NHP2 NKX2-5 NOP16 NPM1 NSD1 NSG2 NUDCD2 OR2V2 OR2Y1 OR4F16 OR4F29 OR4F3 PANK3 PDLIM7 PFN3 PHYKPL PRELID1 PROP1 PRR7 PTTG1 PWWP2A RAB24 RACK1 RANBP17 RARS1 RASGEF1C RGS14 RMND5B RNF130 RNF145 RNF44 RPL26L1 RUFY1 SCGB3A1 SFXN1 SH3PXD2B SIMC1 SLC34A1 SLIT3 SLU7 SNCB SPDL1 SQSTM1 STC2 STK10 TBC1D9B TENM2 THOC3 TLX3 TMED9 TRIM41 TRIM52 TRIM7 TSPAN17 TTC1 UBLCP1 UBTD2 UIMC1 UNC5A WWC1 ZBED8 ZFP2 ZFP62 ZNF346 ZNF354A ZNF354B ZNF354C ZNF454 ZNF879

Column: mmc5.xlsx-C2_deleted-6q27
Caption: Multimedia component 5
Genes (18): AFDN C6orf118 CCR6 CEP43 DACT2 FRMD1 GPR31 KIF25 MPC1 PDE10A PRR18 RNASET2 RPS6KA2 SFT2D1 SMOC2 TBXT TTLL2 UNC93A

Column: mmc5.xlsx-C2_deleted-17p12
Caption: Multimedia component 5
Genes (44): ADORA2B ADPRM ARHGAP44 CCDC144A CDRT15 CDRT4 CENPV COPS3 COX10 DNAH9 ELAC2 FBXW10B FLCN HS3ST3A1 HS3ST3B1 LRRC75A MAP2K4 MPRIP MYH1 MYH2 MYH3 MYOCD NCOR1 NT5M PIGL PIRT PLD6 PMP22 SCO1 SHISA6 TBC1D26 TEKT3 TMEM220 TNFRSF13B TRIM16 TRPV2 TTC19 TVP23C-CDRT4 UBB ZNF18 ZNF286A ZNF287 ZNF624 ZSWIM7

Column: mmc5.xlsx-C2_deleted-22q13_32
Caption: Multimedia component 5
Genes (36): ACR ADM2 ALG12 ARSA BRD1 CHKB CIMAP1B CPT1B CRELD2 DENND6B HDAC10 IL17REL KLHDC7B LMF2 MAPK11 MAPK12 MAPK8IP2 MIOX MLC1 MOV10L1 NCAPH2 PANX2 PIM3 PLXNB2 PPP6R2 RABL2B SBF1 SCO2 SELENOO SHANK3 SYCE3 TAFA5 TRABD TUBGCP6 TYMP ZBED4

Column: mmc5.xlsx-C2_deleted-6q21
Caption: Multimedia component 5
Genes (112): AFG1L AK9 AMD1 ANKRD6 ARMC2 ASCC3 ASF1A ATG5 BACH2 BEND3 CALHM4 CALHM5 CALHM6 CASP8AP2 CCN6 CCNC CD164 CDC40 CDK19 CEP57L1 CEP85L COL10A1 COQ3 DCBLD1 DDO DSE EPHA7 FAM162B FAM184A FAM229B FAXC FBXL4 FHL5 FIG4 FOXO3 FRK FUT9 FYN GJA10 GOPC GPR6 GPR63 GPRC6A GRIK2 GTF3C6 HACE1 HDAC2 HS3ST5 KLHL32 KPNA5 LAMA4 LIN28B LYRM2 MAN1A1 MANEA MAP3K7 MARCKS MCHR2 MCM9 MDN1 METTL24 MICAL1 MMS22L MTRES1 NDUFAF4 NR2E1 NT5DC1 NUS1 OSTM1 PDSS2 PLN PNISR POPDC1 POPDC3 POU3F2 PPIL6 PRDM1 PRDM13 PREP QRSL1 REV3L RFPL4B RFX6 ROS1 RPF2 RRAGD RSPH4A RTN4IP1 RWDD1 SCML4 SEC63 SESN1 SIM1 SLC16A10 SLC22A16 SLC35F1 SLC60A2 SMPD2 SNX3 SOBP TRAF3IP2 TRAPPC3L TSPYL1 TSPYL4 TUBE1 UBE2J1 UFL1 USP45 VGLL2 WASF1 ZBTB24 ZUP1
